Paper: PMC11117630
Gene lists read by software from the paper's tables and supplementary files (Rummagene). Names were converted to human gene symbols, whatever the organism studied; row order is not kept.

Column: biomedicines-12-01130.nxml-Table_1-Gene
Genes (7): GBP2 IL6 ICAM1 ARG1 IL10 LCN2 GAPDH
